Source: Rummagene, which extracts columns of genes from supplementary tables. Genes are given as human symbols even where the study used another organism, and not in the table's order.

Genes (17): PRMT3, PRMT5, KMT2A, SUV39H1, EZH2, PRMT1, NSD2, PRMT6, KMT2C, EZH1, KMT5A, SETMAR, DOT1L, SUV39H2, SMYD2, SETD7, CARM1
Column: v1.xml-Table_1-HMTase

Paper: PMC4530033
